Paper: PMC8902152
Gene lists read by software from the paper's tables and supplementary files (Rummagene). Names were converted to human gene symbols, whatever the organism studied; row order is not kept.

Column: fneur-13-841394.nxml--Unnamed_0
Genes (7): ANG, CHMP2B, C9orf72, ATXN2, CHCHD10, DCTN1, PFN1
